Paper: PMC5035035
Gene lists read by software from the paper's tables and supplementary files (Rummagene). Names were converted to human gene symbols, whatever the organism studied; row order is not kept.

Column: pcbi.1005112.s002.docx-0-Table_A_Staining_panels_for_mass_cytometry_datasets_6
Caption: inverse hyperbolic sine transformation (cytofAsinh) or automatic logicle transformation (autoLgcl) [26] (see details in **S1 file**)  Data description, data transformation methods, detailed description of ClusterX and analysis procedure and codes.(DOCX)  Click here for additional data file
Genes (26): B3GAT1, CCR4, CCR6, CCR7, CD19, CD27, CD38, CD4, CD40LG, CD5, CD69, CTLA4, CXCR5, ICOS, IL10, IL13, IL17A, IL17F, IL2, IL22, IL4, IL9, KLRB1, LAMP1, NCAM1, PTPRC
